Paper: PMC9308789
Gene lists read by software from the paper's tables and supplementary files (Rummagene). Names were converted to human gene symbols, whatever the organism studied; row order is not kept.

Column: 41467_2022_31780_MOESM9_ESM.xlsx-Supplementary_Data_7-Supplementary_Data_7
Caption: Based on an NGS-based assay with a validated 450-gene panel5, we detected 80,**7**  Supplementary Dataset 7
Genes (31): RET, BLK, MYC, PDGFB, FGFR3, FOXO1, SS18, MET, EGFR, FUS, ETV6, COL1A1, RAF1, CIC, TERT, CAMTA1, BRD4, ERBB2, ROS1, EWSR1, FGFR2, TFE3, CREBBP, NTRK1, CBFB, PRKACA, BRAF, ALK, NCOA2, NTRK3, MYB

Column: 41467_2022_31780_MOESM8_ESM.xlsx-Supplementary_Data_6-Unnamed_1
Caption: single nucleotide variants (SNVs) and insertions and deletions (InDels), 19,192 truncations, 17,779 gene amplifications, 1**6**  Supplementary Dataset 6
Genes (31): CDKN2A, PRKCI, STK24, KAT6A, VEGFA, POLB, KLHL6, FRS2, CCND3, CCNE1, SOX2, RICTOR, CDK12, RB1, ZNF217, TERT, ADGRA2, BCL6, SDHA, ERBB2, ZNF703, IL7R, CDK4, PIK3CA, FGFR1, MDM2, EGFR, PTK2, MAP3K13, MCL1, MYC

Column: 41467_2022_31780_MOESM5_ESM.xlsx-Supplementary_Data_3-Supplementary_Data_3
Caption: Based on an NGS-based assay with a validated 450-gene panel5, we detected 80,70**3**  Supplementary Dataset 3
Genes (20): PTEN, SMAD4, KRAS, TGFBR2, CDKN2A, APC, EGFR, PIK3CA, AKT1, RNF43, TCF7L2, GNAS, NRAS, CTNNB1, ACVR2A, FBXW7, ERBB2, IDH1, BRAF, TP53

Column: 41467_2022_31780_MOESM15_ESM.xlsx-Fig1b-Gene
Genes (15): KRAS, RB1, ARID1A, CDKN2A, TERT, SMAD4, PIK3CA, TP53, CCND1, ERBB2, EGFR, FAT1, APC, KMT2C, KMT2D

Column: 41467_2022_31780_MOESM12_ESM.xlsx-Supplementary_Data_10-Unnamed_2
Caption: 6 tumor types: gene pairs with significant differences between the aOM cohort (n = **10**)  Supplementary Dataset 10
Genes (249): AR, SMARCD1, INPP4B, EZH2, EGFR, TENT5C, SYK, TNFAIP3, PRDM1, PMS2, SMAD2, FLCN, U2AF1, RHOA, MAP2K4, BCL2L11, PIK3CA, MEN1, RET, JUN, ESR1, RAD52, HGF, MAP3K13, NOTCH4, BTK, NPM1, TERT, BRAF, NOTCH2, GNAQ, CSF1R, PRKAR1A, NKX2-1, MDM4, ROS1, FANCC, ERBB3, IGF1R, AURKB, FBXW7, AKT1, PTEN, CARD11, CDKN2A, IKBKE, FGFR3, FAT1, MPL, EPHA3, DICER1, APC, FGFR4, NTRK2, YES1, FLT1, PBRM1, GATA3, FGF3, XPO1, REL, MAP2K1, BARD1, CCND3, FANCA, IL7R, ERBB4, HRAS, IDH1, AMER1, SOCS1, PARP1, NFE2L2, TNFRSF14, IDH2, RUNX1, SMAD3, ARAF, CDKN2B, ERG, VHL, PIK3R2, TSC1, DNMT3A, BRD4, AXIN1, CTCF, RAF1, STK11, KDM5A, PTCH1, CD274, PALB2, CBL, CDC73, CBFB, KIT, CDK6, KMT2C, KDM5C, KEAP1, AXIN2, KDR, ASXL1, PDGFRB, PTPN11, NBN, PAX5, BAP1, NTRK3, SOX2, NF1, MCL1, PIK3R1, JAK3, MSH6, GNAS, PRKN, CIC, NOTCH3, IRF4, EPHB1, PIK3CB, FGFR1, RAD50, SRC, RARA, AKT2, DAXX, KMT2A, TSHR, SETD2, RBM10, MYCL, NTRK1, EP300, TBX3, PIK3CD, MYC, SMAD4, NSD1, SF3B1, TET2, ABL1, AKT3, TSC2, ARID1B, GSK3B, ATR, TP53, RB1, SDHA, ARID1A, TGFBR2, CDK8, RNF43, RPTOR, IKZF1, KDM6A, RICTOR, ERBB2, TET1, MLH1, JAK1, HNF1A, GATA2, JAK2, PDGFRA, MTOR, EPHA5, BRCA2, PDCD1, KMT2D, NF2, SUFU, NCOR1, FUBP1, PPP2R1A, BLM, BRCA1, MUTYH, CUL3, SPEN, AXL, CD79B, WT1, POLE, FLT4, MAP3K1, SMO, RAC1, CTNNB1, SMARCA4, MDM2, TMPRSS2, RAD54L, ETV1, CDKN1B, XIAP, TGFBR1, CHEK1, MAP2K2, ATRX, MET, FLT3, GRIN2A, BRIP1, CREBBP, MSH2, IRS2, BCOR, FOXP1, BCL2L1, MED12, ETV6, DDR2, ALK, ATM, BCL6, SDHB, CCND1, FH, CCNE1, RAD51D, MYCN, IGF2, NOTCH1, MYD88, TOP1, SPOP, CHEK2, GATA1, KRAS, CDK12, CDKN1A, ARID2, MITF, GNA11, SOX9, FGF19, STAG2, RAD51B, PIK3CG, MRE11, DOT1L, FGFR2, CDH1, SMARCB1, NRAS

Column: 41467_2022_31780_MOESM14_ESM.xlsx-Supplementary_Data_12-Supplementary_Data_12
Caption: Mb of the human genome containing all coding exons of 450 genes (Supplementary Data **12**)  Supplementary Dataset 12
Genes (449): HRAS, CXCR4, ERCC1, DICER1, WEE2, TGFBR2, BAP1, TET2, STAT4, ATR, ACVR1B, RAD50, FANCF, JUN, BTK, NEK11, MACC1, BCR, FOXP1, NTRK2, PIK3CB, VHL, CYP2D6, FOXO1, SOX10, FGF23, NPM1, GABRA6, FGF14, TIE1, XIAP, ABL2, GATA2, LRP1, NFE2L2, AXL, TBX3, ASXL1, RAD51D, CRBN, PIK3CA, FGFR4, QKI, CBFB, CCND1, SMAD3, ROS1, ETV5, GATA1, CHD2, AXIN2, PALB2, PARP2, RECQL, MAP2K2, NKX2-1, CREB3L2, EWSR1, ROCK2, TENT5C, SUFU, PARP3, LYN, RANBP2, AURKA, KDR, SOCS1, ACVR2A, CDKN2C, CDK12, RAD52, CCNE1, LIMK1, BMPR1A, IRF2, PBRM1, FOS, EPCAM, PDGFRB, YES1, MYC, MSH2, PTPN11, ADAM29, ERBB4, MGMT, FGF12, ERBB2, BRAF, CCN6, FANCA, FANCG, TMPRSS2, TIPARP, BCL2L11, ZNF703, NBN, COL1A1, CTNNB1, KMT2D, FH, NCOR1, ARAF, GNAQ, TNFRSF14, GSK3B, AKT1, JAK1, HGF, SDHB, BMX, LCK, TCF7L2, IL7R, CDKN1A, BLM, CDKN1B, AURKB, LZTR1, KLHL6, GNAS, RELA, NCOA2, NOTCH3, FAS, TAF1, BCL6, AXIN1, ATF1, NRG3, MPL, STK11, SPTA1, MST1R, FLT4, SDHD, PREX2, TERT, TSHR, ARFRP1, WT1, PDCD1, RAD51B, FRS2, ROCK1, NTRK3, ARID1B, ALK, RXRA, FBXW7, DAXX, CCND2, HTATIP2, SPOP, EGFR, FAT1, FLI1, EZH2, PRKDC, ZBTB2, REL, MDM2, RAC1, NF2, CUL3, PARP1, RUNX1, DDR2, MITF, LMO1, KEAP1, MET, KAT6A, SS18, PRSS1, CREB3L1, SF3B1, STK24, SPINK1, CBL, GID4, BCOR, ATM, FAT3, CFTR, NOTCH1, PPP2R1A, CDK4, MYD88, KDM5A, MAGI2, CDKN2B, BARD1, PKD2, GRM3, IDH2, CSF1R, RELB, GATA6, ZNF750, CD79A, RB1, TNFSF13B, KDM5C, CHD4, PAK3, VEGFA, PDGFB, CDK6, HSP90AA1, MCL1, PMS2, LRP2, BCL2L2, SMARCA4, PDK1, GRIN2A, GATA3, IKBKE, MAP4K5, ITK, RPTOR, CHEK1, SIK1, HDAC9, ETV4, BRCA2, FGF6, PRKCI, KRAS, TSC1, CDKN2A, MUTYH, STAT3, DPYD, PDGFRA, FUBP1, TFE3, BLK, CSK, APEX1, HCK, RNF43, KIT, EPHA5, ARID1A, CSNK1A1, GLI2, MAP2K4, RBM10, BIRC5, GATA4, ERG, SMARCB1, NSD1, IGF2, MDM4, CRLF2, BCL2, AKT3, CD79B, AR, SOX2, TNFSF11, CIC, HSD3B1, FYN, FLCN, EP300, PIK3R2, MERTK, MYCL, TOP1, GLI1, CDC73, SMARCD1, CCND3, PRKAR1A, PTCH1, SETD2, CHEK2, PTEN, TSC2, FGF4, BRCA1, NOTCH4, NR4A3, CYP17A1, IRF4, TGFBR1, NFIB, BCL2L1, BRIP1, SMAD4, PTK6, NF1, EPHB1, INHBA, DDR1, FGF3, JAK3, AMER1, MEN1, ESR1, AKT2, DNMT3A, IGF1R, KDM6A, FGFR1, TP53, FGF10, MRE11, ATRX, HNF1A, FEN1, CEBPA, RAD51C, SPEN, RHBDF2, FGFR3, ETV1, JAK2, FGFR2, SRC, NFKBIA, SMO, FAT4, XRCC2, GNA13, NOTCH2, PAX5, ARID2, MAP3K13, BRD4, PIK3C2B, SYK, MYCN, CTNNA1, PRKN, STAG2, KMT2C, CYLD, INPP4B, BTG1, PTK2, EPHA2, RAD51, WEE1, EGF, POLE, H3-3A, CAMTA1, CDH1, ABL1, PIK3CD, TEK, RUNX1T1, MED12, ERRFI1, IRS2, FANCL, FEV, PDCD1LG2, EPHA3, CDK8, LRP1B, ADGRA2, GNA11, XRCC3, SSX1, ZNF217, TNFAIP3, NTRK1, PIK3CG, ERBB3, NUP93, MYB, FOXL2, RARA, NRG1, MSH6, CARD11, FLT3, CSF1, PRSS8, TNK2, KDM5B, RICTOR, XPO1, CTCF, SNCAIP, CRKL, SOX9, FANCC, TPMT, MEF2B, EMSY, MS4A1, DOT1L, FANCE, KMT2A, EPHA7, SMAD2, PRDM1, SLIT2, SDHC, POLD1, APC, SRMS, GLI3, RHOA, POLB, KEL, NRAS, FGR, PIK3R1, IKZF1, TYK2, MTOR, SDHA, PLA2G1B, RAD54B, U2AF1, FANCD2, IDH1, MAP3K1, FANCM, CD274, FGF7, FUS, FLT1, PRKACA, PLCG2, NSD2, TOP2A, PARP4, CREBBP, MAP2K1, ETV6, RAF1, MLH1, FAM135B, UGT1A1, RAD54L, TET3, FGF19, RET, BCORL1, TET1

Column: 41467_2022_31780_MOESM10_ESM.xlsx-Supplementary_Data_8-Unnamed_2
Caption: in NSCLC, SCLC, and HNC, treatment and sample type (primary vs. metastatic/recurrent) (Supplementary Data **8**)  Supplementary Dataset 8
Genes (331): STK11, FANCA, EP300, CAMTA1, U2AF1, HNF1A, ETV1, PRKCI, IRF4, ADAM29, RICTOR, BLK, BAP1, JAK3, CDC73, MDM2, JUN, ATR, FGF19, RPTOR, KDM5B, PDCD1, CHD4, SPEN, AURKB, CTNNB1, STAG2, GSK3B, TNFSF13B, ERBB4, TPMT, KDM6A, MSH2, NOTCH3, DAXX, RXRA, STAT3, DNMT3A, COL1A1, KAT6A, IDH1, APEX1, INHBA, BTK, HGF, ATRX, BRD4, MSH6, NRAS, CBL, PIK3CA, ARFRP1, EPHA5, FOXP1, ROS1, EPHA3, WEE1, RET, ITK, MAP4K5, MAP2K2, PAK3, RANBP2, TET1, NTRK3, MEN1, NPM1, EWSR1, CD79A, UGT1A1, GABRA6, EGFR, ETV5, JAK2, MRE11, TFE3, KMT2D, MACC1, NR4A3, PKD2, NRG3, EPHB1, CDKN2B, PALB2, BARD1, TIPARP, TNK2, POLB, FLT1, RELB, NFE2L2, PDK1, TBX3, CHEK2, IL7R, TEK, PTCH1, SMO, TCF7L2, LYN, KEAP1, CARD11, NUP93, REL, FOXO1, FLCN, HDAC9, PIK3CD, VEGFA, RUNX1T1, NRG1, PMS2, CD274, ACVR1B, TOP2A, NKX2-1, FBXW7, ATM, MS4A1, RAD54B, POLE, AXIN1, CDK8, PPP2R1A, ALK, SOCS1, LRP1B, PBRM1, CYLD, YES1, GATA3, MAP3K13, DICER1, PIK3R1, RAD50, GLI1, FANCC, GLI2, TENT5C, EZH2, PARP4, POLD1, CSF1R, ZNF703, FGFR3, CSNK1A1, AXIN2, CRKL, BMX, FGFR4, LMO1, STAT4, H3-3A, KEL, RECQL, NF1, TET2, CHD2, QKI, NSD1, TP53, MAP3K1, PREX2, FANCM, FYN, ARID1A, PDGFRB, KIT, PRDM1, DDR1, ETV6, BCORL1, EPHA2, PIK3C2B, ZBTB2, CDH1, KRAS, ARID2, FGFR1, GLI3, IKZF1, RAD51B, LCK, WEE2, NOTCH2, RAD51D, ACVR2A, CSK, FGF12, XPO1, FAM135B, SF3B1, HSP90AA1, ASXL1, SPOP, SPTA1, TET3, TGFBR2, CCND1, CTNNA1, BRIP1, FGF4, SLIT2, RAC1, PTK2, WT1, KLHL6, BRCA2, MST1R, AURKA, STK24, CTCF, FLI1, GID4, MITF, RELA, MAGI2, TAF1, SYK, TSHR, NBN, ERBB3, FEN1, CREB3L2, NOTCH4, DDR2, GRM3, CXCR4, PIK3CG, PTEN, CDKN2A, INPP4B, RBM10, NOTCH1, XRCC2, BCL6, PTK6, LRP1, GATA6, ZNF217, PIK3CB, AMER1, SETD2, NCOR1, SNCAIP, ARID1B, LRP2, PARP2, FGF7, TERT, SOX9, BRAF, PRSS1, MYCN, ROCK2, SMARCD1, BLM, ESR1, HCK, FLT3, TMPRSS2, ABL1, BRCA1, MET, KMT2C, PLCG2, MLH1, GNAS, SMARCA4, TSC1, CCND3, NSD2, AR, FAT1, ADGRA2, NCOA2, BCL2L11, IRF2, RB1, TIE1, KMT2A, CREBBP, ROCK1, GRIN2A, IGF1R, CYP17A1, GATA1, ABL2, FAT4, LZTR1, TYK2, FUBP1, FAT3, BCL2L1, FLT4, CFTR, CHEK1, KDR, BCOR, RNF43, KDM5C, CIC, JAK1, PDCD1LG2, FEV, DOT1L, PRKDC, PDGFRA, ERG, EMSY, FANCE, PRKAR1A, FRS2, FGF3, AXL, EGF, SOX2, DPYD, TSC2, MED12, BMPR1A, NEK11, BCR, EPHA7, CUL3, PAX5, APC, SMARCB1, MTOR, GATA2, CDK4

Column: 41467_2022_31780_MOESM11_ESM.xlsx-Supplementary_Data_9-Unnamed_2
Caption: cohort and the MSK cohort (FDR < 0.05) (Fig. 2c, d and Supplementary Data **9**)  Supplementary Dataset 9
Genes (266): PDGFRA, FUBP1, GSK3B, SYK, MPL, SMARCA4, ARID1A, NTRK3, KDM6A, DICER1, NFE2L2, MDM2, IDH2, EPCAM, EZH2, GRIN2A, MET, TERT, CREBBP, EPHA3, CD79B, CARD11, IKZF1, AURKA, CRLF2, TET1, WT1, ATRX, ATR, SPOP, CDK4, RAD51, AXIN2, EPHA5, NOTCH4, CHEK1, FGFR1, PIK3CA, APC, PIK3R2, PRKAR1A, RUNX1, FGFR2, CCND3, CDK12, MAP2K2, TSC2, EGFR, SMAD4, NSD1, RAD50, SPEN, PALB2, GATA3, XIAP, TSHR, LMO1, NTRK1, INPP4B, SMARCB1, AURKB, CD274, NTRK2, RAD51D, NRAS, MEF2B, BCL6, PAX5, FGF3, HRAS, MAP2K1, PDCD1, EPHB1, MED12, RET, PRDM1, PPP2R1A, PIK3R1, KMT2A, FH, RPTOR, NPM1, IGF2, ERG, SDHC, TSC1, RAD51B, KMT2D, CDK8, JAK1, REL, MAP3K1, AKT3, ASXL1, GNAS, PTEN, SUFU, AMER1, MCL1, KDR, TNFRSF14, ALK, KRAS, TENT5C, BTK, FGF19, IL7R, ROS1, RARA, CDKN1A, NCOR1, GNAQ, SOCS1, FAT1, NOTCH2, KEAP1, POLE, RAC1, NOTCH1, BCL2L11, SOX9, SF3B1, RNF43, SMARCD1, HNF1A, TP53, KIT, AR, SETD2, JAK3, DAXX, IKBKE, FGF4, ARAF, ERBB2, TGFBR1, MLH1, CUL3, GNA11, BMPR1A, IRS2, CDH1, CCNE1, MYC, ERBB3, CIC, IGF1R, KDM5A, CRKL, GATA1, CHEK2, PMS2, MAP2K4, DDR2, FANCA, MRE11, KMT2C, MEN1, CDKN2B, PARP1, JUN, ERBB4, BRIP1, FANCC, KDM5C, PIK3CD, ARID2, ETV6, CSF1R, MYCN, BAP1, CBL, SMAD3, BARD1, BCOR, CTCF, RBM10, ESR1, AKT1, TGFBR2, VHL, RAD54L, SDHA, CDK6, FLT3, IDH1, HGF, MAP3K13, SDHB, JAK2, DOT1L, FGFR3, U2AF1, PIK3CB, SMAD2, FGFR4, NOTCH3, CCND1, MYD88, FLT1, PTCH1, STAG2, PBRM1, IRF4, TET2, DNMT3A, TBX3, MDM4, AXL, CDKN2A, FOXP1, MITF, CCND2, ETV1, BCL2, SOX2, BRCA2, PRKN, YES1, AKT2, RAD51C, PIK3CG, CDC73, CBFB, NF2, MUTYH, BLM, FLCN, MSH6, CTNNB1, RAD52, MSH2, SMO, FLT4, RB1, MTOR, AXIN1, ATM, FOXL2, CDKN2C, RHOA, STK11, ARID1B, TNFAIP3, PTPN11, XPO1, NKX2-1, NF1, PDGFRB, NBN, TOP1, BRCA1, BRD4, RICTOR, SDHD, FBXW7, CDKN1B, GATA2, SRC, MYCL, ABL1, TMPRSS2, EP300, BRAF, RAF1, BCL2L1
